Gene lists read by software from the paper's tables and supplementary files (Rummagene). Names were converted to human gene symbols, whatever the organism studied; row order is not kept.

Genes (5): NOS3, MIF, FKBP5, TGFBR1, BDNF
Column: v1.xml-Table_2-Gene

Paper: PMC12309415
